Paper: PMC5736603 (part 1 of 3)
Gene lists read by software from the paper's tables and supplementary files (Rummagene). Names were converted to human gene symbols, whatever the organism studied; row order is not kept.

Column: 41467_2017_2181_MOESM4_ESM.xlsx-tumor_MoreSig_GF-BRCA
Caption: understand how coordinated gene expression is rewired from normal to tumor tissues. Supplementary Data **1**  Supplementary Data 1
Genes (463): ABHD12, ABHD4, ABT1, ACOT13, ACOT8, ACTG1, ACTR3C, ADAMTS6, ADI1, ADPRM, ADPRS, ADRB2, AGTRAP, AHSA1, ALKBH3, ANTXR1, APOO, APRT, AQP5, ARF5, ARHGAP1, ARMH4, ARPC3, ARSI, ASPN, ATP5F1B, ATP5IF1, ATP5PO, ATP6V0B, BCL7B, BEAN1, BGN, BLMH, BMP8A, BOLA2, BTBD19, BUD23, C19orf73, C1QTNF3, C1QTNF6, C1QTNF7, CALHM5, CALR, CAMK1G, CCDC69, CCIN, CCL3, CCT2, CCT3, CCT4, CD1D, CDH11, CDK5, CDK5RAP1, CFAP298, CHRM4, CIAO2A, CILP2, CISD1, CISD2, CKLF, CLEC11A, CLEC9A, CLVS1, CLYBL, CMKLR2, CMTM3, CNFN, CNIH3, CNPY2, COL10A1, COL11A1, COL12A1, COL16A1, COL24A1, COL8A1, COL8A2, COMMD4, COMT, COPE, COPRS, COPZ2, COX16, CPNE5, CRHBP, CSKMT, CTHRC1, CTSK, CUTA, CXCL17, CYP20A1, CYS1, DACT1, DACT3, DAP3, DDOST, DDX28, DDX56, DESI1, DEXI, DNAJB1, DPCD, DPEP1, DPM1, DPM2, DPY30, DPYSL3, DUSP2, DYNLT1, ECHS1, EDNRA, EIF1, EIF2B3, EIF3K, EIF4A2, ELOF1, EMC3, EMX2, ENG, ENOX1, ENTREP2, EPHA7, ERCC5, ERMN, EXOSC1, EXOSC5, EXOSC7, EYA4, F13A1, FAM174C, FAM86B1, FASLG, FAT3, FEZ1, FGF14, FIBIN, FIBP, FJX1, FKBPL, FLACC1, FOLR2, FOXP3, FST, FUCA2, GABRB2, GAS1, GDF6, GGCT, GGTA1, GID8, GJA1, GJB2, GLIS3, GLRX2, GLT8D2, GP1BA, GPC6, GPR68, GPX4, GREM1, GRK5, GRPEL1, GXYLT2, GYPE, H1-2, H2AC20, H2AC25, H3-3A, H4C16, HADHA, HARBI1, HIGD2A, HNMT, HOXA10, HOXA11, HOXB5, HOXB9, HOXC8, HS3ST3A1, HSD17B6, HSPA5, HTRA1, IAH1, IDI2, IFT25, IGFBP5, IL4I1, IMMP1L, INCENP, INHBA, INSRR, IRF2, ITGB5, ITGBL1, ITM2A, JPH3, KANK4, KARS1, KCNMB4, KDELR2, KLK4, LAMP5, LDHA, LETMD1, LMCD1, LOX, LPAR6, LRP1, LRRC15, LRRC37A2, LUM, LYRM4, MARVELD1, MBD2, MCUR1, MDH1, ME1, MED27, MED31, MED6, MED8, MFAP5, MGST1, MICAL2, MICU1, MLX, MOB3C, MORN2, MPC1, MPV17L2, MRPL14, MRPL47, MRPL52, MRPL57, MRPS14, MRPS23, MSRA, MSRB2, MT1E, MXRA8, MYH9, NALF1, NANS, NAXE, NBL1, NCOA5, NDUFC1, NEFL, NEGR1, NHEJ1, NKD1, NLRP1, NLRP12, NME1, NME4, NMRAL1, NOX4, NPTX2, NQO2, NREP, NRK, NSMCE1, NSMCE2, NTM, NUAK1, OCIAD2, OGA, OMD, OPCML, OVCA2, OXA1L, P4HA3, PABPC4, PCDH7, PCDHA4, PCDHAC1, PCDHB11, PCDHB12, PCDHB13, PCDHB15, PCDHB2, PCDHB6, PCDHB8, PCDHGA11, PCDHGA4, PCDHGA7, PCDHGA8, PCDHGB3, PCDHGB4, PCDHGB6, PCDHGC3, PCDHGC4, PCDHGC5, PCSK9, PDCD2, PDGFRL, PDIA4, PDPN, PELO, PGM1, PIN4, PIR, PITX2, PLAU, PMEPA1, PMFBP1, PMP22, PODNL1, POLR2H, POLR2K, PPEF1, PPIAL4C, PPIAL4G, PPIL1, PPP1CA, PRAF2, PRDM6, PRDX6, PSENEN, PSMG1, PTRH2, PTRHD1, PYHIN1, PYM1, RAB2B, RAB31, RAB37, RAET1E, RASGRF2, RASL11B, RBIS, RBM3, RBMX, RBP5, RFTN1, RFX8, RGS18, RIDA, RNF5, ROR2, RPL9, RPLP2, RPP21, RPP25L, RPS20, RSPO1, RTCA, RTCB, SALL1, SALL4, SAMD13, SCARF2, SDC1, SDF2, SEC11A, SEC61B, SELENOH, SELL, SEPHS2, SERPINF1, SFRP2, SFXN3, SFXN4, SGCD, SGIP1, SH3RF3, SHANK1, SHISAL1, SIAH1, SLC25A33, SLC2A5, SLC35A2, SLC38A5, SLC3A2, SMAP2, SMIM20, SMIM26, SMUG1, SNU13, SPARC, SPCS1, SPCS2, SPDYE3, SPOCK1, SPSB4, SRPRB, SRPX2, SRRD, SRSF9, SSR4, ST6GAL2, SULF1, SULF2, SURF4, SWI5, SYNDIG1, TAF7, TBC1D7, TENM3, TFB1M, TGFB3, THYN1, TIMM17B, TIMP2, TIMP3, TLCD1, TLL2, TMED3, TMEM134, TMEM138, TMEM163, TMEM177, TMEM186, TMEM208, TMEM214, TMEM242, TMEM258, TMEM54, TNFSF4, TPRKB, TRAPPC2B, TRMT112, TRO, TSACC, TUBA1C, TUFM, TXN, TXNDC17, TXNL1, TYW1B, UBAC2, UBE2Q1, UBE2QL1, UNC5B, UQCC2, UQCRB, UXT, VAMP8, VCF2, VTI1B, WDR70, WWC3, XCL1, XIRP1, XRCC6, YARS2, YDJC, ZBED1, ZBED2, ZDHHC12, ZDHHC16, ZFPM2, ZNF117, ZNF229, ZNF324, ZNF365, ZNF469, ZNF474, ZNF546, ZNF561, ZNF684, ZNF93, ZSCAN2

Column: 41467_2017_2181_MOESM4_ESM.xlsx-tumor_MoreSig_GF-COAD
Caption: understand how coordinated gene expression is rewired from normal to tumor tissues. Supplementary Data **1**  Supplementary Data 1
Genes (402): ABHD10, ABHD14B, ACAT1, ACP6, ACY1, ADAMTS14, ADAMTS4, ADI1, ADPRM, AEN, AFG2B, AFMID, AIG1, AIMP2, AJAP1, ALKBH2, ALKBH7, ALPK2, ANAPC15, ANKRD39, ANOS1, AP1M2, AP1S1, APOBEC3A, ARG2, ARL4C, ARPC5L, ARSI, AVEN, BAX, BBLN, BCAS2, BCAT1, BCL2A1, BFSP1, BGLAP, BIK, BMP1, BOLA2, BRAP, BRMS1, C10orf95, C14orf93, C1orf50, C6orf136, C9orf85, CAMLG, CARD19, CAVIN1, CBR1, CCDC73, CCDC97, CCL3, CCL3L1, CCL4, CD276, CDC123, CDK7, CENPV, CHCHD10, CHCHD4, CHFR, CIAPIN1, CIMIP2C, CISD1, CKMT1B, CLEC2D, CLYBL, CNPY2, COA8, COL11A1, COL13A1, COL24A1, COL7A1, COL9A3, COMMD6, COQ4, COQ5, COQ6, COQ7, COX15, COX4I1, COX5A, COX5B, COX6A1, COXFA4, CSNK2B, CTHRC1, CUEDC2, CYB561D2, CYB5A, CYC1, DAP3, DCXR, DDT, DDX39A, DDX56, DECR1, DELE1, DHRS4, DHRS7B, DMAC2, DNAJC8, DUS2, EBPL, ECH1, ECHS1, EEF1D, EEF2, EEF2KMT, EIF1, EIF2D, EIF4A2, EIF4E2, EIF6, ELAC2, ELFN1, ELP2, EPHX3, ETFA, EXO5, FAHD2A, FAHD2B, FAIM2, FAM162A, FAM171A2, FAP, FHIT, FKBPL, FOXRED1, FRA10AC1, FSD1L, FXYD5, GAS1, GCAT, GCDH, GCHFR, GLOD4, GLT1D1, GMPR2, GOT2, GPR68, GRHPR, GSTM4, GSTO2, GTF3C6, H1-3, H2AC15, H2AC25, H2AC8, H2BC13, H2BC15, H2BC18, H2BC21, H2BC5, H2BC9, H3C6, H4C14, H4C9, HACD3, HARS1, HCAR2, HCAR3, HDAC3, HIBCH, HIGD2A, HINT1, HINT2, HMOX1, HNRNPA1, HNRNPA1L2, HS3ST3A1, HSD17B12, HSPA1A, HTRA1, IAH1, IDH1, IFI27L1, IFITM3, ILF2, INHBA, INTS13, ISCA2, ITGA5, JCAD, JPT1, KANK4, KDF1, KIAA1549L, KIF26B, KIF9, KIFC3, LCMT1, LETMD1, LRRC42, LSM2, LTA4H, LTAP1, MAD2L1BP, MCRIP2, MECR, METTL1, MGAM, MICU2, MISO1, MMP12, MMP14, MMP17, MOCS2, MPI, MRPL24, MRPL28, MRPL43, MRPS16, MRPS21, MRPS25, MRPS30, MRPS9, MSS51, MSX1, MTFR1, MTPAP, MZT2A, NACA2, NAP1L1, NCOA5, NDUFA8, NDUFAF4, NDUFAF5, NDUFB10, NDUFV1, NDUFV2, NDUFV3, NELFCD, NENF, NIPSNAP2, NME1, NME4, NMNAT3, NOA1, NOP10, NOP16, NSA2, NT5C, NTAQ1, NTM, NTPCR, NUDT16L1, OLA1, OSM, OTUB1, OVGP1, P3H1, P4HA3, P4HTM, PABPC1, PABPC4, PAM16, PCBP2, PCDHB13, PCDHB14, PCDHGA1, PCID2, PCMT1, PDHB, PGAP2, PHB1, PIN1, PKNOX1, PLEK2, PLRG1, PMM2, PMPCB, PODNL1, POLB, POLE4, POLL, POLR1C, POLR1E, POLR2D, POLR2H, POSTN, PPA2, PPIAL4G, PPIB, PPID, PPP1CA, PRADC1, PREB, PRKAG1, PSMD3, PSTK, PTGES3, PTPMT1, PTPN2, PUS3, RAB4A, RABGGTB, RAE1, RBM34, RBM45, RGS16, RIPK2, RITA1, RMND1, RNF220, RNF5, RPAIN, RPL21, RPN1, RPP25L, RPS26, RPS28, RPS6KB2, RRP8, RSL24D1, RTRAF, SAT2, SBK1, SDHD, SEC61B, SERGEF, SFT2D1, SH3YL1, SIAH1, SKAP1, SLC25A3, SLC25A38, SLC25A4, SLC27A5, SLC31A2, SLC35B1, SLC41A3, SLC6A17, SMDT1, SND1, SNX5, SOD1, SOD2, SPATA7, SPG21, SPOCK1, SRPRB, ST6GALNAC5, SULF1, SUPT3H, SWSAP1, SYF2, TACO1, TAF1D, TAF7, TARS1, TECR, TEN1, TENM3, TEX264, THAP3, THAP4, THEM4, TM7SF2, TMEM147, TMEM183A, TNC, TP53, TREM1, TUBA1C, TXN, TXNDC17, UBE2D4, UFC1, UQCRB, UTP4, VDAC2, WARS2, YBEY, YBX3, ZCCHC3, ZCCHC7, ZFP37, ZFP69B, ZNF124, ZNF140, ZNF16, ZNF174, ZNF180, ZNF200, ZNF277, ZNF32, ZNF469, ZNF486, ZNF490, ZNF511, ZNF518B, ZNF563, ZNF8, ZNF805, ZNF808, ZNF880, ZNF91, ZNF93, ZP3, ZSCAN18

Column: 41467_2017_2181_MOESM4_ESM.xlsx-tumor_MoreSig_GF-HNSC
Caption: understand how coordinated gene expression is rewired from normal to tumor tissues. Supplementary Data **1**  Supplementary Data 1
Genes (417): ABT1, ACTA2, ACTR5, ACVR1, ADAMTS14, ADAMTS4, ADGRE5, ADK, ADPRM, ADPRS, AHCY, AIG1, AK2, ALG5, ALPK2, AMPD2, AMPH, ANAPC15, ANGPTL2, ANKRD37, APRT, APTX, ARFIP2, ARHGEF17, ARMC10, ATG3, ATP5F1A, ATP5MC2, ATP5MJ, ATP5PO, ATP6V1F, AVEN, BAG1, BRF2, BRK1, BTBD19, C12orf60, C16orf54, C19orf18, C4A, CABP4, CAMLG, CARS1, CBR3, CCDC12, CCDC167, CCDC51, CCL23, CCL3, CCL3L1, CCL8, CCN2, CDH2, CFAP68, CFH, CHCHD1, CHCHD2, CHMP2A, CHN2, CIAO2B, CIAPIN1, CINP, CKAP5, CKMT1A, CLIC1, CLIC5, CLNS1A, CLSTN2, COA3, COL24A1, COL5A3, COMTD1, COPE, COQ5, COX4I1, COX6A1, COX7A2, COX7C, CREB3L1, CRISPLD2, CSKMT, CUTC, CYS1, DALRD3, DBI, DCLK3, DDO, DDRGK1, DDT, DDX39A, DDX43, DDX56, DECR2, DENND2A, DHRS4, DHRS7B, DLC1, DNAJC19, DNAJC7, DNPH1, DPCD, DRG1, DSEL, DUS2, EBP, EBPL, ECM2, EIF1, EIF2B3, EIF2D, EIF2S2, EIF3G, EIF3K, EIF3L, EIPR1, ENC1, ENPEP, ERCC1, ERGIC3, ERP29, ETV2, EVC, EXOSC1, FAM162A, FAM32A, FBXO25, FDPS, FDXACB1, FIBIN, FKBP4, FKBP7, FLAD1, FLCN, FUOM, FUS, FXYD3, FYB1, GALNT15, GAPDH, GLIS3, GLT1D1, GOT1, GPC6, GPX8, GSS, GSTZ1, GXYLT2, H1-0, H1-2, H2AC11, H2AC17, H2AC25, H2BC15, H2BC9, H3C10, H3C14, H4C11, H4C14, H4C16, H4C8, HACL2, HAX1, HCCS, HEBP2, HINT1, HINT2, HMOX1, HNRNPA1L2, HNRNPDL, HSBP1, HSD17B10, HSP90AB1, IGBP1, IGF2, IGSF1, IMMP2L, ITGA1, ITGA11, ITGAX, ITM2A, ITPA, JPT1, JTB, KIF26B, KRT79, LAMB2, LAMTOR2, LBHD1, LILRB5, LLPH, LMAN2, LMO2, LRRC17, LTA4H, MAD2L1BP, MAGOHB, MCUR1, MDH1, MDH2, MED19, MED27, MED6, MEIS1, MEOX1, MGST2, MICAL2, MIEN1, MINAR1, MMAB, MME, MMP14, MOCS2, MPV17L2, MRPL23, MRPL45, MRPL54, MRPL57, MRPS18A, MRPS6, MRRF, MSL3, MSRB3, MSS51, MTCH2, MTG1, MTIF3, MTX1, MYCBP, MZT2B, NANS, NAXE, NCOA5, NDUFAF1, NDUFS2, NDUFS4, NDUFS5, NDUFV1, NKD1, NME1, NOL12, NOP53, NSMCE1, NTHL1, NTM, NUDT2, NUDT5, ORC5, OSBPL5, OXA1L, PAPPA, PARVA, PCDHB12, PCDHB14, PCDHB7, PCDHGA8, PCMT1, PDCL3, PIGU, PLA1A, PLEKHG2, PLEKHJ1, PLXDC2, POGLUT1, POLD2, POLR1C, POLR1D, POLR2G, POP4, PPA1, PPA2, PPIA, PPIAL4C, PPM1G, PPM1K, PPP1CA, PPP1R7, PPP2R2D, PPP4C, PRDX1, PRDX6, PRICKLE1, PRICKLE2, PSMA5, PSMD4, PSMD9, PSMG2, PSMG4, PTK7, PTPMT1, PTRHD1, PTS, PUSL1, PYCR3, PYHIN1, RAB5IF, RARA, RBIS, RCOR3, RFLNA, RFXANK, RHOBTB1, RNF157, RNF167, RPL22L1, RPL36A, RPL7, RPP40, RPS26, RRP36, RRP8, RTCB, RTF2, RTRAF, RUNX2, RUVBL2, RWDD1, SAC3D1, SCUBE1, SELENOK, SF3B3, SF3B5, SGCD, SH3PXD2B, SHANK1, SKIC8, SKP1, SLC22A5, SLC25A26, SLC25A3, SLC35D2, SLC45A3, SLC50A1, SMPD2, SNRPA1, SNRPB, SPA17, SPOCK1, SPON2, SSNA1, ST8SIA2, SUGT1, SURF1, TALDO1, TARBP2, TBC1D7, TBCA, TDRD6, TGFB2, THG1L, THOC7, TIMM22, TIMM8B, TLN2, TLR9, TMA7, TMEM101, TMEM140, TMX2, TNN, TOMM20, TOMM40, TOMM7, TPT1, TRAPPC5, TRIM39, TRIM4, TRIM68, TSHZ3, TSLIG1, TSTD1, TTYH3, TXNIP, TXNL1, TXNL4A, UBAC2, UBE2D2, UBE2L3, UFC1, UMPS, UQCRB, UQCRH, VEPH1, VMA12, VN1R1, VPS25, WBP11, WDR18, WNT2, XRCC6, YAE1, YARS2, YBX1, YDJC, ZCCHC7, ZNF274, ZNF277, ZNF28, ZNF334, ZNF433, ZNF440, ZNF468, ZNF469, ZNF552, ZNF581, ZNF583, ZNF586, ZNF600, ZNF671, ZNF681, ZNF69, ZNF697, ZNF71, ZNF83, ZNF880, ZNF883, ZSCAN18, ZSCAN22

Column: 41467_2017_2181_MOESM4_ESM.xlsx-tumor_MoreSig_GF-KICH
Caption: understand how coordinated gene expression is rewired from normal to tumor tissues. Supplementary Data **1**  Supplementary Data 1
Genes (418): A2M, ABCG2, ABHD10, ACOT13, ACVRL1, ADAM32, ADCY4, ADD2, ADPRH, ADPRM, AHCY, AIFM1, AJAP1, AKAP8L, AKR7A3, AKR7L, ALDOA, ALKBH7, ALPL, ALYREF, ANAPC16, ANAPC5, ANP32A, ANP32B, APOC1, APOC2, ARAP3, ARHGAP25, ARHGAP26, ARHGAP45, ARHGDIB, ARRB1, AS3MT, ASB7, ATP5MC2, ATRAID, BABAM1, BAG1, BAG6, BCAS3, BCL2L12, BDH1, BET1, BLOC1S2, BST1, BUD23, C10orf105, C12orf60, C15orf61, C18orf21, C18orf32, C3orf18, CACHD1, CACNB2, CALHM2, CAPS2, CARD8, CARS2, CCT7, CD1D, CD209, CDK11A, CDK5RAP3, CEACAM21, CEND1, CFD, CHCHD2, CHCHD4, CHMP4A, CHST7, CIB1, CKB, CKMT1A, CKMT2, CLEC1A, CLEC2B, CLEC2D, CLIC2, CLTA, CMKLR1, COG1, COPS6, COPZ1, COQ10B, COTL1, COX10, COX14, CRHBP, CSNK2A2, CSNK2B, CTNNBL1, CYBA, CYP2S1, CYSLTR1, DAZAP1, DCAF5, DCHS1, DDX27, DECR1, DHPS, DHRS4, DHRS4L2, DIPK2B, DISC1, DKC1, DMRT2, DNAJC2, DNPEP, DPY30, DPYSL2, DRC2, ECHS1, ECI2, EEF2, EGFL7, EIF1, EIF3CL, ELMO1, EMC4, EMG1, EMP2, ENG, ENTPD3, ERCC1, ETFB, EVA1C, EXOSC1, EXOSC2, FARSA, FBH1, FBL, FBLN5, FCN1, FGFBP2, FLI1, FLRT1, FLT4, FMNL3, FN3K, FREM1, FXYD5, FYN, FZD4, GAPDHS, GAR1, GAS6, GATD3, GGTA1, GMFG, GNAI2, GNGT2, GPI, GRHPR, GTF2F1, GUCY1B1, GYPE, H1-4, H2BC15, H3C6, HAGH, HDAC8, HNRNPUL1, HSPA12B, IL16, IL17B, IL1B, IL27RA, IL4R, IMP4, IMPDH2, IRAK3, ISCA2, ISCU, JAM2, JAML, KCNJ13, KCNK6, KIF17, KIF19, KLF2, KLHDC2, KLK15, KLRG1, LAMTOR5, LETMD1, LMO2, LPCAT4, LPIN3, LRATD1, LRFN5, LRRC23, LRRC37A2, LRRK1, LSM5, LTC4S, LY75, LYL1, MACROD1, MACROD2, MAGOHB, MALSU1, MAN2C1, MAP4K1, MBIP, MCTS1, MECR, MED31, MEF2C, METTL22, METTL23, MFN2, MFNG, MFSD8, MGST2, MIX23, MLKL, MMACHC, MPC2, MPLKIP, MRPL24, MRPL34, MRPL51, MRPS23, MSRB2, MTFR1L, MTIF3, MYBBP1A, MYEF2, MYG1, MZF1, NACA2, NDN, NDUFA10, NES, NHP2, NLRC3, NME1, NOP10, NOP16, NOP53, NOSTRIN, NOXRED1, NPR1, NPRL2, NRDE2, NSD1, NT5C3B, NUDT1, NUP214, OAS2, OXA1L, OXSM, P2RY6, PA2G4, PABPC4, PAPPA2, PCDHA4, PCDHGA2, PCDHGB4, PDAP1, PDCD1LG2, PDE1A, PDE2A, PDE6D, PDGFB, PDHA1, PEG3, PER3, PEX6, PGAM2, PHB1, PHB2, PHKA2, PHLDA1, PHLDB2, PIANP, PIH1D1, PILRA, PLCB1, PLGRKT, PLPP1, PLPP7, PLXND1, PNMA8B, POLD1, POLD2, POLR3K, POLRMT, PPAN, PPIA, PPIF, PPP1R1A, PREX1, PRKCSH, PRPF6, PSCA, PSMD3, PSMF1, PYCR2, QTRT1, RAB26, RAB3A, RABGGTB, RAMP3, RANBP1, RASIP1, RCOR2, REEP2, RFX1, RHEB, RHOB, RIN3, RNF175, RNF181, ROBO4, RPL26L1, RPL9, RPS26, RRP1, RRP9, RRS1, SAT2, SDR42E1, SETDB1, SF3A2, SFXN4, SH2D3C, SH3BP5, SHANK3, SIGLEC11, SIGLEC7, SIGMAR1, SLC7A7, SMIM26, SMYD5, SND1, SNRPA, SNRPC, SNRPD1, SNU13, SOD1, SPATC1L, SPMIP6, SRL, SRM, SRSF7, SSUH2, STX11, STYXL1, SUCLG1, SUGP2, SUMO2, SWI5, TAF15, TAL1, TAMALIN, TARBP1, TBCA, TBXA2R, TFAP4, THYN1, TIE1, TIMM10, TIMM21, TKT, TM4SF1, TMEM176A, TMEM176B, TMEM200C, TMEM242, TMEM255B, TMEM256, TMEM26, TMEM71, TMPRSS5, TNFAIP2, TOMM22, TOMM6, TOMM7, TOP1MT, TPT1, TRAIP, TRMT1, TRMT5, TSPAN6, TXN, UACA, UBAC1, UBE2NL, UNK, UQCRQ, USHBP1, VARS1, WDR46, WSB2, XAB2, ZDHHC15, ZNF208, ZNF226, ZNF233, ZNF320, ZNF331, ZNF404, ZNF44, ZNF480, ZNF534, ZNF559, ZNF582, ZNF583, ZNF596, ZNF618, ZNF671, ZNF675, ZNF692, ZNF714, ZNF749, ZNF808, ZNF880

Column: 41467_2017_2181_MOESM4_ESM.xlsx-tumor_MoreSig_GF-KIRC
Caption: understand how coordinated gene expression is rewired from normal to tumor tissues. Supplementary Data **1**  Supplementary Data 1
Genes (393): AATF, ABCA6, ABHD11, ABHD12, ABHD14A, ABHD14B, ACAT2, ADK, ADPRH, ADSL, AGTRAP, AKAP3, ALKBH3, ANP32B, APCDD1L, ARHGEF2, ARMCX2, ARPC1A, ART4, ATP23, ATP5MC2, ATP6V1G1, ATXN7L1, B4GALT3, BCL7C, BLCAP, BORCS8, BRF2, BSCL2, C14orf93, C15orf61, C18orf21, CA5B, CAMTA1, CBR1, CCDC144A, CCDC32, CCDC59, CCDC80, CCIN, CCL21, CCNB1IP1, CCT7, CD1D, CD63, CERS5, CHN1, CIMIP5, CLDN11, CLMN, CLN6, CMC4, CNIH3, CNPY2, COL6A1, COQ4, CPE, CRTAP, CSKMT, CSNK2A2, CSNK2B, CUEDC2, DALRD3, DCTPP1, DCXR, DDRGK1, DET1, DHPS, DHRS7B, DLG3, DPH5, DYNLT1, EBP, EEF2, EFNA3, EGFLAM, EIF1, EIF2D, EIF3CL, EIF3M, EIF4EBP3, EMC10, EMC4, EMC7, EML6, ENHO, ENSA, ERCC1, ERG28, ERLN, ERP29, EXO5, FAM171A2, FAM228B, FAM89B, FANCG, FBL, FBLIM1, FHL3, FKBP4, FLI1, FLRT2, FST, FUNDC1, FUNDC2, GABRP, GARIN5A, GCDH, GLCCI1, GLT8D1, GNPTG, GPS1, GPX4, GSTK1, GSTZ1, H2AJ, H2BC12, HAGH, HAUS1, HAUS4, HAUS7, HOXA6, HOXA9, HSCB, HSPB2, HSPB7, HSPE1, ICA1L, IDH3G, IFI27L1, IFITM3, IFTAP, IGFBP2, IL17D, INTS10, ISCU, ITGA5, ITGB5, ITM2A, ITPK1, KARS1, KLHDC8A, KRT17, LAMA2, LAMP5, LAMTOR5, LCMT1, LIAT1, LIMS3, LMCD1, LOXL2, LRMDA, LRRC4C, LYSMD1, MACROD1, MANBAL, MAP10, MAP1A, MAP1LC3A, MB, MCAT, MCEE, MDFI, MED7, MFAP2, MGST2, MMP9, MRAP2, MRGPRF, MRPL10, MRPL11, MRPL24, MRPL9, MRPS5, MSRB2, MT1F, MT1X, MT2A, MT3, MTR, MTURN, MYLK2, NACA2, NAGLU, NAGS, NANOS1, NAP1L1, NAT14, NAV1, NDUFS5, NECTIN1, NEDD8, NFKBIL1, NIBAN2, NKD1, NLE1, NQO2, NR1H3, NRM, NRROS, NSDHL, NT5C3B, NT5M, NTAQ1, NTM, NUDT2, NUDT9, ORMDL2, OTUB1, OXA1L, P4HA3, PA2G4, PARD6A, PCBD1, PCDH7, PCDHA12, PCDHA4, PCDHAC1, PCDHB5, PCDHGA11, PCDHGA7, PCMTD2, PCYT2, PDCL3, PDHA1, PDLIM1, PDZRN4, PFDN1, PHB1, PHB2, PHETA2, PI16, PKP1, PLP2, PLPPR4, PODN, POLR1D, POLR1E, PPIE, PPIL3, PPP2R2D, PRDM1, PRKAB2, PRKCH, PRODH, PRPH, PSMD3, PTMA, PTRH1, PTS, RAB34, RASL10B, RASL11B, RBM3, RER1, REXO4, RFC2, RFLNA, RHOD, RMND5B, RNASEH2B, RNASEL, RNF146, RNF167, ROMO1, RPF2, RPL22, RPUSD2, S100A3, SCUBE3, SDHB, SDSL, SELENOK, SELENON, SERGEF, SFXN4, SGF29, SH3PXD2A, SHISAL1, SLC15A2, SLC25A36, SLC25A38, SLC3A2, SLC43A3, SLC6A17, SMPD2, SMYD3, SNRPN, SNU13, SOD1, SPAG7, SPIN3, SRP14, SSU72, STARD10, STING1, SUCLG1, SUDS3, SUMO2, SUN1, SYF2, SYNPO, SYS1, TACO1, TAF12, TFAP4, TGFB1, THAP4, TIMM22, TIMM9, TKT, TMEM108, TMEM11, TMEM129, TMEM14B, TMEM260, TMEM42, TMEM60, TMEM9, TMEM91, TOP6BL, TPM4, TPT1, TRAPPC3L, TRIM28, TRNAU1AP, TSFM, TSPAN11, TTC9C, TUG1, TULP3, TUSC2, TWIST1, UBC, UBE2I, UBE2R2, UBL7, ULBP2, USP4, USP48, VIM, VN1R1, VPS51, WDR20, WSCD2, XRCC6, XTBD1, XXYLT1, YBEY, YBX3, YIF1A, ZBED8L, ZBTB5, ZCCHC12, ZCCHC14, ZCCHC17, ZDHHC15, ZMYM6, ZNF138, ZNF154, ZNF157, ZNF16, ZNF233, ZNF257, ZNF274, ZNF331, ZNF404, ZNF425, ZNF433, ZNF44, ZNF470, ZNF512, ZNF583, ZNF585A, ZNF586, ZNF620, ZNF671, ZNF680, ZNF681, ZNF684, ZNF703, ZNF714, ZNF738, ZNF77, ZNF774, ZNF776, ZNF836, ZNF85, ZNF878, ZNF93, ZNHIT3, ZSCAN1, ZSCAN18

Column: 41467_2017_2181_MOESM4_ESM.xlsx-tumor_MoreSig_GF-KIRP
Caption: understand how coordinated gene expression is rewired from normal to tumor tissues. Supplementary Data **1**  Supplementary Data 1
Genes (373): AASS, AATF, ABCA5, ABHD10, ABHD14B, ACAT2, ACBD6, ACOT13, ADPRM, AIP, ALKBH2, ALKBH3, ANAPC5, ANO7, ARL4A, AS3MT, ATF4, ATP5MC2, ATP6V1F, ATPAF2, AUTS2, AVEN, BABAM1, BCS1L, BDH2, BID, BLOC1S1, C12orf57, C15orf61, C1orf56, C5AR2, C5orf63, C6orf136, CAMK1, CAMKMT, CAMTA1, CARS1, CCDC178, CCNB1IP1, CD36, CDKN2C, CENPP, CENPW, CFDP1, CHCHD10, CIAO2A, CIART, CISD3, CKB, CKLF, CLIC1, COA4, COMMD3, COMTD1, COQ10A, COQ4, COX16, COX7C, CPSF4, CSNK2A2, CTSK, CUTC, CWF19L1, CYCS, CYP20A1, DCAF13, DCAF5, DDIT3, DET1, DGUOK, DNAJC15, DNMT3A, DNPEP, DNPH1, DPP7, DUSP15, DYNC1I1, DYNLT1, EBP, EBPL, ECSIT, EEF1A1, EIF1, EIF2B1, EIF2D, EIF4EBP1, ELMO1, EMC8, EMD, EMG1, EPOP, ERH, ESRRA, ETFB, EXO5, EXOSC1, EXOSC2, EXOSC7, FAM169A, FASTKD4, FBL, FBXO9, FGF9, FGFBP3, FHIT, FN3KRP, FOXRED1, FXN, GABARAP, GAMT, GAR1, GARIN5A, GATD3, GLRX2, GM2A, GNG11, GNPTG, GPHRB, GPR85, GPS1, GPX4, GRPEL1, GSTK1, GSTM4, GSTZ1, GTF2E2, GTF3C6, H1-4, H2BC12, H2BC5, HAGH, HAGHL, HAUS4, HAX1, HMOX2, HNRNPC, HNRNPL, HSPD1, HSPE1, HYPK, IAH1, IDH3G, IFI27L1, IGBP1, IMP3, IPO4, IRF8, ISOC2, ITPA, JTB, KARS1, KCNRG, KIAA1328, KLHL6, LAGE3, LAMTOR5, LRMDA, LRRC4, LSM2, LUC7L2, LYPLAL1, MACO1, MACROD1, MARCO, MCAT, MCUR1, ME3, MEA1, MED8, MKKS, MPV17, MRPL11, MRPL21, MRPL22, MRPL34, MRPL39, MRPL58, MRPS10, MRPS2, MRPS21, MRPS30, MRTO4, MSRB2, MSS51, MTHFS, MTNAP1, MTRES1, MTX1, MZT2B, NACA2, NDUFAF1, NDUFAF2, NDUFS5, NDUFS6, NDUFV2, NDUFV3, NECAB3, NFKBIL1, NGDN, NHP2, NKAPD1, NLE1, NOB1, NOP16, NOPCHAP1, NPL, NQO2, NR1I3, NUDT1, NUDT2, NXT1, OTOA, OTUD3, OXSM, PABPC4, PCDHA1, PCDHA3, PCDHA7, PCDHB2, PCDHB4, PCDHGA3, PCGF1, PCYT2, PDE6G, PDSS1, PFDN2, PHB1, PIGC, PIM1, PLAAT4, PLTP, POLB, POLR1C, POLR1E, PPAN, PPIH, PPP1R7, PPP2R2D, PRKCSH, PRMT1, PRPF19, PRPF6, PSMB7, PSMD13, PTRH2, PTRHD1, PYCR2, QPCTL, RABGGTB, RAN, RANBP1, RBCK1, RBM34, RBP7, REXO4, RFC2, RNF149, RNF167, RPF2, RPL21, RPL36A, RPL9, RPS26, RPS27, RPS4X, RPSA, RPUSD2, RRP1, RTRAF, S100A13, S100A3, SAP30, SAT2, SCNM1, SCO2, SCYL3, SECISBP2, SELENOH, SENP8, SF3B6, SFXN4, SH3BGR, SIGLEC7, SLC15A3, SLC1A3, SLC25A19, SLC50A1, SLC9B1, SNRPA1, SNRPC, SNRPD1, SNRPD3, SNRPE, SNRPF, SNU13, SOD1, SPAG7, SPMIP4, SPR, SSU72, STIP1, STYXL1, SUCLG1, SUMO2, SYF2, TAF1D, TBC1D7, TBCA, TCEA3, TEAD4, TECTA, TFAP4, TFB1M, THYN1, TIGD7, TIMM22, TIMM44, TIMM8A, TIMM8B, TIMM9, TLCD1, TMEM116, TMEM170A, TMEM18, TMEM242, TMEM256, TMOD1, TNFSF9, TOMM7, TPT1, TRAPPC4, TSFM, TXN2, TXNDC17, UBC, UBE2I, UBE2S, UQCC4, UQCC6, UQCRQ, VCF1, WDR20, WDR70, WDR74, WDR88, XRRA1, YARS2, YBEY, YBX1, ZFAND2A, ZFP90, ZMYM6, ZNF10, ZNF124, ZNF177, ZNF25, ZNF274, ZNF320, ZNF331, ZNF394, ZNF433, ZNF44, ZNF486, ZNF563, ZNF630, ZNF670, ZNF706, ZNF713, ZNF749, ZNF786, ZNF875, ZNF880, ZNF93

Column: 41467_2017_2181_MOESM4_ESM.xlsx-tumor_MoreSig_GF-LIHC
Caption: understand how coordinated gene expression is rewired from normal to tumor tissues. Supplementary Data **1**  Supplementary Data 1
Genes (401): AATF, ABHD11, ACTG2, ADNP, ADNP2, AK1, AKR1A1, ALG8, AMMECR1L, AMZ2, ANAPC13, ANP32A, APBB2, APH1A, APOL3, ARC, ARF5, ARFIP2, ASNSD1, ASPN, ATAD5, ATG101, ATOX1, ATP5F1C, ATP6V1F, BACH2, BIVM, BLVRA, BSG, C11orf96, C14orf93, C15orf61, C19orf25, C1QL1, CARS1, CASP10, CBLB, CBR3, CCDC117, CCDC174, CCNJ, CCT3, CCT4, CD248, CD320, CD79A, CDKAL1, CEP135, CEP57, CFAP36, CFAP44, CHAMP1, CHD7, CHID1, CHLSN, CIART, CKB, CLEC3B, CLTA, CLTB, CNOT2, COL18A1, COPRS, COQ3, COQ5, COQ8A, CPNE2, CRYAB, CSKMT, CSNK2A2, CTDNEP1, CTPS2, CWC15, CXCL2, DDX28, DEDD, DEMA1, DHX32, DPH5, DRG1, DYNLL1, DYNLRB1, EBNA1BP2, EBPL, ECSCR, EEF1E1, EEF2, EIF2S2, EIF2S3, EIF3B, EIF3K, EIF4A1, EIF4B, EIF5AL1, ELOC, ENY2, ERGIC3, ESM1, EXOSC7, FCAR, FIGNL1, FOXN2, FUNDC1, GAS1, GEN1, GET3, GGCT, GIPC1, GIPC2, GLCCI1, GMEB1, GNPDA1, GP1BA, GPATCH2, GPR137, GPX3, GRHPR, GSTO1, GSTP1, GTF2A2, GTF2B, GTF2F2, GTF2IRD2, H1-0, H2AC25, H2AZ2, H2BC18, H3-3A, H3-3B, H4C8, HADHA, HDDC2, HDDC3, HDGF, HINT1, HMGB1, HNRNPA1L2, HNRNPC, HRAS, ID1, IDH3B, IFI27L2, IFT52, IGBP1, IL3RA, IMMP2L, ING1, IST1, KARS1, KCNRG, KDM5B, KMT5B, LAMTOR4, LCORL, LIMA1, LIX1L, LMNB1, LSM10, LSM12, LTA4H, MANBAL, MARCKSL1, MDFI, MDP1, MEA1, MED9, METTL21A, MEX3A, MFF, MFSD2B, MGP, MICOS13, MINPP1, MMS22L, MOB2, MPC1, MPST, MRPL15, MRPL2, MRPL33, MRPL44, MRPL45, MRPL47, MRPS18B, MRPS21, MRPS23, MRPS35, MRPS9, MTIF3, MTPAP, MTRES1, MVP, MYG1, NABP2, NANS, NAP1L1, NAT14, NBPF1, NBPF3, NDUFAF1, NDUFV2, NKIRAS1, NME1-NME2, NME4, NOA1, NOL3, NOL9, NSMCE2, NTAQ1, NUTM2D, ONECUT2, PA2G4, PABPC1, PABPC3, PARP11, PCBP2, PCDHB10, PCDHB13, PCDHB15, PCDHGA8, PCMT1, PCOLCE, PDCD2L, PDCD4, PDCD7, PDHB, PEF1, PFDN1, PFDN6, PHB2, PHF23, PHF6, PIGH, PIN4, PIP5K1A, PNKD, PODN, POLR1E, POLR2F, POLR2K, POLR3K, POP1, POP4, PPA1, PPA2, PPP3CC, PPP6R3, PSMC5, PSMG2, QRICH1, RAB2B, RAB5IF, RAC3, RBM12, RBPJ, RCC1L, REXO4, RFX7, RHEB, RILPL1, RLF, RNF144B, RNF181, RNF5, RNF7, RPL21, RPL9, RPS26, RPS28, RRP36, RSBN1L, RSL1D1, RTCB, RTL8A, RTL8C, SAMD11, SAXO2, SETBP1, SETMAR, SFPQ, SH3RF3, SHMT2, SIAH1, SIK1, SIRT2, SLC1A7, SLC25A11, SLC25A3, SLC25A36, SLC35B1, SLC37A3, SLC43A1, SMAD4, SMIM20, SND1, SNIP1, SNUPN, SOD1, SOX4, SPAST, SPG21, SPSB1, SREK1IP1, SRP68, SSRP1, ST7, STC1, STX5, STYXL1, SUMO1, SURF2, SUSD2, SVEP1, TAF1D, TAF4, TAF9, TBCB, TCF4, TDP1, TFAP4, THOC7, TIMELESS, TIMM50, TKT, TLK2, TMEM101, TMEM126A, TMEM126B, TMEM147, TMEM256, TMEM53, TMEM60, TNFSF10, TNIP2, TOMM7, TOP2B, TOP3A, TREX1, TRIM16, TRMT10C, TSG101, TSLIG3B, TTC1, TUFM, TUT4, UBE2E1, UBTD2, UQCC4, UQCC6, UROS, USP10, USP3, USP48, VDAC2, VEZF1, VTI1B, WDR89, WEE1, XRCC4, YBEY, ZBTB35, ZBTB8A, ZCCHC10, ZFAND2A, ZFP82, ZKSCAN3, ZMYM2, ZNF107, ZNF117, ZNF121, ZNF254, ZNF26, ZNF287, ZNF317, ZNF324B, ZNF331, ZNF367, ZNF462, ZNF484, ZNF507, ZNF532, ZNF581, ZNF586, ZNF620, ZNF639, ZNF644, ZNF669, ZNF670, ZNF677, ZNF681, ZNF714, ZNF738, ZNF749, ZNF8, ZNF805, ZNF830, ZNF85, ZNF90, ZNF93, ZNHIT2, ZUP1

Column: 41467_2017_2181_MOESM4_ESM.xlsx-tumor_MoreSig_GF-LUAD
Caption: understand how coordinated gene expression is rewired from normal to tumor tissues. Supplementary Data **1**  Supplementary Data 1
Genes (399): AAMDC, AARSD1, ABCF3, ABI3BP, ABT1, ACAT1, ADCY5, ADGRV1, ADRA2A, AHSA1, AIMP1, AK2, ALDH1A3, ANAPC13, ANK3, ANP32B, ANTXR1, APOO, ARHGAP44, ATP5MC3, ATP5MF, B4GALT2, BCS1L, BLOC1S4, BNC2, C11orf96, C18orf21, C19orf18, C1QTNF1, C1QTNF7, C4BPA, C5, C6, C6orf136, C6orf52, C8B, CACNA1C, CACYBP, CALHM2, CAMTA1, CC2D2B, CCDC12, CCDC174, CCDC59, CCDC8, CCN2, CDK5RAP1, CDR2L, CENPV, CETP, CFB, CHCHD4, CHRDL2, CHST1, CLDND2, CLSTN2, CMC2, CNR1, CNTN4, COA5, COASY, COL13A1, COL16A1, COL1A1, COL1A2, COL3A1, COL4A4, COPS5, COQ4, COQ9, COX4I2, COX8A, CP, CREB3L1, CRISPLD2, CSKMT, CSNK2A2, CTBP2, CXCL12, CYC1, CYCS, CYS1, DACT1, DDX27, DEDD2, DENND2A, DERL1, DGCR6, DGKH, DHODH, DHRS7B, DLGAP3, DNAH2, DNAJA1, DNALI1, DNTTIP1, DPAGT1, DPYSL3, DUS1L, DUS2, ECM1, EFEMP1, EFNB1, EFS, EGFL8, EIF1, EIF3CL, EIF4A1, EIF5AL1, EMC7, EMG1, ENDOG, ENO1, ERGIC3, ESRRA, EXOSC6, EXOSC7, FAM120AOS, FAM20A, FAM228B, FCER1A, FGA, FGF1, FGFR4, FGG, FHIT, FLRT2, FNDC1, FOXF1, FUCA2, GABBR1, GAR1, GEM, GFPT2, GGT5, GGTLC2, GJC2, GLI2, GLI3, GPBAR1, GPX8, GRPEL1, GTF2F2, H2AC18, H2AC20, H2BC12, H2BC18, H2BC5, H3C10, HDGF, HEYL, HMCES, HMOX2, HNRNPA1L2, HOXA2, HOXB2, HP, HPX, HS3ST1, HSP90AA1, HSP90AB1, HSPB2, HSPB7, HSPH1, HTRA2, HYPK, ID4, IDI2, IFITM3, IFT27, IL13RA1, ISG20, ITGA3, ITIH3, ITIH4, ITPA, JAGN1, JPH2, JUND, KAZN, KCNK17, KGD4, LDOC1, LETMD1, LRRC32, LSM6, LTA4H, LTC4S, LXN, MAP1A, MARCO, MCRIP1, MEDAG, MEGF6, MMP28, MOB2, MRM1, MRPL23, MRPS12, MRPS15, MRPS25, MRPS28, MRPS30, MRPS31, MRPS35, MRPS9, MRTO4, MSS51, MTG2, MTRES1, MYO18A, MYOZ3, MZT2A, MZT2B, NACA2, NACAD, NANOS1, NAT14, NAT9, NDUFAB1, NDUFAF4, NDUFAF5, NDUFS8, NECAB3, NEXN, NFASC, NFU1, NGDN, NGFR, NIFK, NKD2, NOP16, NRDC, NRIP2, NT5C, NT5C3B, NTM, NXN, PABPC4, PACSIN3, PAF1, PAX6, PCBP3, PCDH18, PCDH7, PCDHGA8, PDHA1, PDZD4, PDZRN3, PEG3, PHB2, PHYKPL, PICK1, PLCB4, PLCXD3, PLGLB2, PLGRKT, PMM1, PMP22, PNMA8B, POLL, POLR1C, POLR1H, POLR2H, PRADC1, PRDM6, PRDX5, PRICKLE1, PROCR, PRRT1, PRSS23, PRSS35, PSMG2, PTGES3, PTGS2, PTN, PTX3, PUS1, QTRT1, RABGGTB, RBM22, RBM34, RBPMS, RCAN2, RDH13, REM1, RGS11, RNF112, RP9, RPAIN, RPL21, RPL36AL, RPL39, RPL9, RPS15, RPS28, RRP8, SAA1, SAA2, SAMD11, SARS2, SDHAF2, SDR39U1, SELENOK, SELP, SERPING1, SF3B6, SGCD, SH3YL1, SHISA3, SIGLEC16, SIL1, SLC25A11, SLC25A4, SLC35A1, SLC35D2, SLC9A1, SMIM10, SMIM11, SMIM12, SNAI1, SNRNP35, SNRPE, SNRPF, SNU13, SNX3, SOD3, STEAP1B, SUMO2, SUPV3L1, SURF6, SYF2, SYNC, TAF1D, TAF7, TARS3, TEKT4, TFIP11, THADA, THBS2, THPO, TMEM101, TMEM18, TMEM200A, TMEM240, TMSB15B, TNNC1, TNXB, TOMM20, TOMM6, TOP1MT, TP53I11, TRAPPC2B, TRIM58, TRMT1, TTLL9, TXNRD2, TYW1B, UBAC1, UBE2R2, UBXN1, UFC1, UIMC1, VAPA, VCAN, VDAC1, VMA12, WDR46, WDR74, WDR86, WFDC1, WNT2B, WNT4, YARS2, YBX1, ZBED8L, ZFP28, ZNF138, ZNF140, ZNF20, ZNF274, ZNF3, ZNF331, ZNF35, ZNF394, ZNF440, ZNF565, ZNF567, ZNF578, ZNF581, ZNF585A, ZNF586, ZNF622, ZNF649, ZNF71, ZNF853, ZNF880, ZNF90, ZSCAN18

Column: 41467_2017_2181_MOESM4_ESM.xlsx-tumor_MoreSig_GF-LUSC
Caption: understand how coordinated gene expression is rewired from normal to tumor tissues. Supplementary Data **1**  Supplementary Data 1
Genes (436): AAMP, ABCB1, ADA2, ADAMTS16, ADAMTS4, ADAMTS5, ADCY3, ADORA2A, ADPRM, ADPRS, AFAP1, AHSA1, AIP, AK2, AKR1A1, ALPK2, ANAPC5, ANP32A, APCDD1L, APEX1, ARHGAP25, ARL6IP4, ARPC5L, ASF1A, ATG101, ATP5F1B, ATP6V1E1, B4GALT3, B9D1, BAG2, BCL2A1, BET1, BFAR, BGLAP, BZW2, C16orf96, C18orf21, C1QTNF3, C1orf216, C1orf50, C2orf76, C4orf33, C9orf85, CACYBP, CALD1, CAMK1G, CCDC59, CCDC69, CCL11, CCL3, CCL3L1, CCL8, CCN2, CCNB1IP1, CD209, CDK7, CFP, CHST1, CHSY3, CINP, CLSTN2, CMKLR1, CNBP, COL12A1, COL22A1, COL8A1, COL8A2, COPS5, COPZ1, COPZ2, COQ6, COQ9, CORIN, COX20, COX5B, COX7A1, CRHBP, CRISPLD2, CSKMT, CSMD2, CUTC, CUX2, CYB561A3, CYB5B, CYCS, CYP26B1, CYS1, CZIB, DACT3, DAP3, DBNDD2, DCTD, DDX56, DHRS4L2, DLG2, DMAC2L, DMKN, DNAJA1, DNAJC15, DNAJC7, DNLZ, DPCD, DPT, DTWD1, EBNA1BP2, EBP, EBPL, ECE2, ECHS1, ECM2, ECSIT, EEF2, EHD3, EIF1, EIF2A, EIF2B2, EIF2S2, EIF3I, EIF4B, EIF4E2, EIF5AL1, EIPR1, EMC4, EMC9, EMD, ENOX1, ERCC1, ERG28, ESD, EXOSC7, EXTL1, FAM78A, FARS2, FBXO16, FCAR, FCRL2, FFAR3, FGF1, FGF14, FILIP1L, FLI1, FLOT1, FMO3, FPR2, FRA10AC1, FUCA2, FUNDC1, FUNDC2, FXN, GABARAP, GALK2, GFPT2, GLA, GLIS1, GLIS2, GMFG, GNG5, GOT2, GPR88, GPSM3, GRAP, GREM1, GRM6, GRM8, GRP, GRPEL1, GSTZ1, GYPC, H2BC12, H3C10, H4C14, HACL2, HOXA1, HSP90AA1, HTATIP2, IDH3B, IFITM2, IFITM3, IFRD2, IFT43, IGFBP4, IGFBP7, IL12A, IL24, IL3RA, IMPDH2, INHBA, IRAG1, ISM1, ITGA5, ITGAE, JAK2, KCND2, KCNMB1, KMT5A, KPNA2, KTI12, LAMP5, LETMD1, LIAS, LIPT2, LMCD1, LRRC15, LRRFIP2, LYRM4, MACROD1, MANBAL, MATN3, MED6, METTL1, METTL5, MGAT5B, MIEN1, MKKS, MLST8, MLX, MMAB, MN1, MPHOSPH6, MPV17L2, MRPL10, MRPL14, MRPL32, MRPL34, MRPL35, MRPL37, MRPL48, MRPS18B, MRPS27, MRPS30, MRPS9, MSC, MTFP1, MUCL3, MYDGF, MYL6B, MYL9, MYOM3, NACA2, NALCN, NANS, NAP1L3, NDUFAF2, NDUFAF3, NDUFAF4, NDUFB5, NHEJ1, NKAPL, NLRP7, NOA1, NOB1, NOP16, NOP53, NOX4, NPM3, NQO2, NREP, NRL, NSFL1C, NSMCE3, NTF3, NTM, NTPCR, NUCB2, NXT1, OLFML2A, OPCML, OST4, OVCA2, OXA1L, PABPC1, PABPC4, PARVA, PCDHA1, PCDHA11, PCDHA12, PCDHB10, PCDHGA8, PCDHGC5, PDCD7, PDGFD, PDPN, PDZD11, PFDN4, PGAM5, PLGRKT, PLN, PLPP4, PMPCB, POLR1C, PPA1, PPIB, PPME1, PPP1R16B, PPP2CA, PQBP1, PRADC1, PRDM6, PRDX1, PRDX4, PRELP, PRKCB, PRND, PRRX1, PSMD3, PTRH2, PTRHD1, PUF60, R3HCC1, RABEPK, RABGGTB, RASD2, RASGRP3, RASL11B, RBM3, RCSD1, RFLNA, RGS9, RMND1, RPN1, RPUSD3, RRP7A, RSPO3, RTTN, RUMY1, RUMY2, RUNX2, RUVBL1, RWDD1, RWDD2B, SAMM50, SCAF4, SCAND3, SCFD1, SDF2L1, SDHAF3, SDHD, SEC13, SEH1L, SELENOK, SERBP1, SERPINE1, SERPING1, SGCD, SGIP1, SIGLEC1, SIGLEC12, SLC24A3, SLC25A3, SLC25A38, SLC9A9, SLF1, SMIM26, SMOC2, SNRNP25, SNU13, SNX5, SOD1, SPOCD1, SPOCK1, SPOCK2, SPSB1, SSR4, SSRP1, ST3GAL4, SUGCT, SUGT1, SUMO1, SWI5, SYF2, TAF12, TAF15, TAF1D, TAGLN, TATDN1, TBCA, TECR, TIMM29, TMEM101, TMEM126A, TMEM150B, TMEM158, TMEM176A, TMEM176B, TMEM177, TMEM18, TMEM223, TMEM229B, TMEM60, TMEM9, TMX2, TNFAIP6, TNFSF4, TOMM20, TOX2, TP53RK, TPRKB, TRAPPC2B, TTC1, TXN2, U2SURP, UBAC1, UFC1, UNC5B, UQCRC1, USP5, VDAC2, VKORC1, VMA12, VSIR, WARS2, WBP2NL, WSCD2, XIRP1, XYLT1, YARS2, YBX3, ZFAND2A, ZFP28, ZNF140, ZNF189, ZNF273, ZNF274, ZNF277, ZNF324, ZNF433, ZNF440, ZNF587, ZNF593, ZNF597, ZNF614, ZNF718, ZNF878, ZNF880, ZNF90, ZSCAN18
